Source: Rummagene, which extracts columns of genes from supplementary tables. Genes are given as human symbols even where the study used another organism, and not in the table's order.

Genes (6): ALDH1A1, CD274, CD44, EGFR, PROM1, STAT3
Column: cancers-14-05363.nxml--Biomarker
Caption: The identified molecular biomarkers of HNSCC and CSCs are reported and explained in **Table 1**  Molecular biomarkers for HNSCC and CSCsEGFRCD44CD133ALDH1STAT3PTPRsPD-L1

Paper: PMC9658293
